Paper: PMC9181267 (part 3 of 4)
Source: Rummagene, which extracts columns of genes from supplementary tables. Genes are given as human symbols even where the study used another organism, and not in the table's order.

Column: mmc2.xlsx-d7_lung_old_vs_young-orthofinder_human_gene_names; mmc3.xls-FILTERED_OLD-INFvsYOUNG-INF_LUN-orthofinder_human_gene_names
Genes (1250): TMEM243, ARL2BP, URM1, SUSD6, PTN, ATP7B, DRD2, NR4A1, AADACL4, NPPA, PARM1, GAD1, SMIM1, MT-ND5, APC2, SPI1, HK3, MTPN, TMEM229A, RNF125, MAP1A, RHOT1, COL3A1, COL9A2, RHOB, PRSS8, NELL2, GRAP, ZFP36L1, RPS3A, ADAMTSL5, COMMD6, P3H4, CDK5R1, IDNK, RPLP0, AKR1D1, CA11, ECHDC1, TMEM64, ZAP70, MICALL1, GEMIN7, COL1A2, RAB37, CPNE9, CFAP57, CBLIF, ERMN, KCNH1, ACTA1, SALL1, SAT1, CIMAP3, B3GALT2, ATP2C2, MOBP, DUSP1, COQ7, WNT2, PPIC, CROCC2, TIMM17B, MT-ND2, MFNG, ELAVL2, PPP1R15A, GABRG2, CRLF1, IGFBP3, GCNT4, RAPGEFL1, KCNA2, CUX2, ALDH1A1, SYN1, DCAF6, POU2AF1, MC5R, DOCK3, SLITRK4, SRXN1, SUGCT, SMARCA4, EFHD1, GLDC, DCXR, DNAI3, VWA3A, MROH9, ELAVL4, GOT1, ALDH3B1, DACT1, PLCB2, TLCD3B, LDB2, MNS1, GRIA3, NDUFS6, PCP4, PACSIN1, CLIC3, PZP, PPIL6, GOT2, RELN, ENO1, SLC1A2, LMTK1, RAPGEF4, SYT12, PARD3B, KCNJ16, ALDOC, BCAN, TUFT1, ANKRD34A, ADIPOQ, PIERCE2, AMIGO1, SLC13A3, DRC7, B3GNT2, NTSR2, RAB11B, ESPN, RASAL3, KLF6, SVOP, ARL6IP1, CFAP251, CD44, CELF3, GIPC1, HNRNPA2B1, IGSF21, B3GAT1, CHGB, RERE, LOXHD1, PDE4DIP, FAM162B, HERPUD1, LCT, TST, FADS6, JADE2, ANKRD34C, MXD3, PPP6R2, PRKCG, ANKS6, EPB41, TRAF4, GTF2A2, KCNC1, ADGB, CCDC180, EEF1G, GJB2, DLGAP1, SLITRK1, MPZ, SPTB, IL7R, SNAP91, MYB, ASPH, PLK3, SERPINA3, PLOD1, TBX2, DGKA, TBXT, ARPP19, FAM131B, DOK4, CACNG4, JPH3, CFAP263, NRN1, TRIB1, CAMTA1, DYNLT4, DIRAS2, NFKBIA, SLC12A1, SNU13, FSTL1, CD68, MT-ND1, CFAP70, FAM163B, EPHB4, CAMLG, FBXL16, AK8, LCK, INF2, KLF2, MED25, C4BPA, KCNAB2, PSPH, GNAI1, SERPINC1, CFAP161, TTBK1, CFAP77, P2RY2, WDR86, DNAI2, REG4, COPS9, EGR1, TMEM106C, HNRNPA3, SH3GL2, ETFRF1, AKR1B1, PHF24, UBE2QL1, MGAT3, B3GNT4, ACADL, DUSP26, ADAMTS10, YPEL4, DNAH11, SNAP25, PON1, SLC38A3, ALDH1A2, HYAL1, ALAS1, RGS22, PLA2G4E, GALNT6, NDUFA2, NAP1L5, POLR2L, DRC11, STMN3, SLC32A1, CAMK2B, DNAH12, LRFN4, LTBP3, MYBBP1A, SLC51B, RNF157, COPE, SLC45A1, GLRB, NCDN, CIMIP2B, FKBP10, KIF5A, LTO1, TAFA5, POLR2K, COL1A1, CFAP58, ENKUR, SYNGR2, SLITRK2, GPX1, GRID1, RET, INTS5, RAB3A, CFAP100, IGFBP6, TBC1D10C, SERPIND1, CADM2, PET100, SLC6A7, DPYSL2, DYNC1I1, SLC6A1, CLIP3, ZNF483, TLE5, CFAP44, SNCB, ZBBX, VWA5B2, SYNE1, FMO5, LONRF2, CTNND2, WBP1, ARHGAP45, PPP1R9B, TUBA8, ATCAY, OLFM1, YPEL3, NREP, SYNPR, MEIS2, CDC42, EMID1, LRRC36, SLC6A15, SHMT2, CLCN2, ATP1B1, LRRC55, EFNB1, EPCAM, DNASE2, CES2, FGD3, KCNK2, ZBTB7B, AGTR1, MT-ATP6, RAP1GAP2, MFAP4, IGFBP5, NDUFC1, FLNB, SYN2, UBE2A, TCEAL8, EMC1, LGALS3, TTR, STPG1, TSPAN1, DUSP6, DPP10, CTSG, NOTUM, ACSL5, MRPL9, PPFIA2, FBP1, PAX6, RIPOR2, MT-CO3, GNB5, SLC4A4, GPR61, CD7, SPAG8, TSPAN32, FMO2, IMPA1, MAP2, PTPDC1, STOML3, PRMT1, CRB2, AQP5, CRLF3, ARPP21, LRRC23, ANKRD29, PLTP, PLAAT1, MFAP2, EMC6, SPARC, GDF10, C1QTNF2, SNCG, TMEM35A, GLYAT, MATN2, SCAMP5, SPTBN2, ACOD1, ATOH8, FZD3, HAP1, ADARB1, NOL4, SMIM24, MIGA1, DNAAF6, JUN, GPR101, COL16A1, SLC6A13, BTG2, POMP, EWSR1, RMDN2, PSAT1, GRIK4, BST1, MAPK1, GIMAP4, PPP2R2C, ACSBG1, ARMC3, MT-ND4L, BPIFB1, AKAP14, HERPUD2, DNALI1, ZG16, CD4, ZFYVE28, KMT2C, PAK5, PNPLA3, ELAPOR1, SPCS3, CALY, TJAP1, SERPINI1, CXCL17, ZFP36, PEG3, STMN2, CSPG5, PDE7A, TSPAN6, AMTN, ACTR3B, TPST2, TUBB2A, RGS1, GRIA2, TRIM35, PLXNA3, TMEM11, JUNB, GLRX5, MGRN1, TTC9B, BCO2, NDUFB6, PPDPF, GPX4, WTAP, MRPL53, RIMS3, DBN1, SRF, SOCS3, PI16, IKBKE, MT-ND3, TOMM7, RGS7, FOSB, VIT, MMP2, DLK1, ELOVL7, GDF15, SLC6A17, COL7A1, AMPD3, SLC6A11, CRMP1, RPH3A, PIM3, RESP18, SV2B, CCK, MRPL14, CFAP96, ECT2L, CPLX2, WHRN, WTIP, MED11, TPRG1L, EGLN3, POGLUT2, ELFN2, EZH1, BAIAP2L1, DRC3, NAP1L2, C2orf68, MAP3K19, ADORA1, CNR1, ARF5, MAST1, SEC61A2, NRSN2, CASKIN1, SGK1, PPP1R3C, ELAPOR2, ENO2, NOS2, CEND1, KIRREL3, HYAL2, CNNM1, ZNF804A, LAMC1, POR, SPATA17, ELN, ST8SIA3, ZMYND10, CHST15, RACK1, COL27A1, SPOCK3, CHRNB2, IL21R, SPTLC3, CLEC3B, ANXA3, CBLL1, HAPLN2, IMPDH1, CFAP43, TUBB4B, CD3D, SEPTIN6, APOLD1, UBE2B, TSPYL2, RSPH4A, DISP2, ACTC1, CFAP61, DAZAP1, LRP11, CCDC39, APOA2, SV2A, PGR, GRM3, DNAJC6, NUDT14, NRIP3, CCDC81, FMNL2, SEC61B, CINP, ADGRB3, RAB2A, MRPL52, GALNT16, SPTAN1, TLE2, TUB, TRANK1, SOX8, GPM6A, QARS1, G0S2, CACNG3, SCG2, CD2, TRIM3, SPHKAP, AHCYL2, AHI1, APOA4, GADD45A, FGFR1OP2, CLTB, DAO, CD27, BAP1, PUM1, PELO, PALM, FKBP5, PRDM4, RHOBTB2, APLP1, GNG13, FBXO41, ETNPPL, TBX18, TCAP, SLC7A5, GPRC5B, PLS3, GOLGA4, CD55, MIF4GD, SEC13, RPL13, PNISR, MT-CO1, NCAM1, UNC119, PCSK1N, PLPPR4, CCR7, OST4, TEK, MINK1, GPIHBP1, TRIM9, DPH3, ADGRB1, CPNE7, EPHA3, NDRG4, OGDHL, TGFB3, ALPL, CNKSR2, RTF1, SULT4A1, MAPK8IP3, STAC2, DNAH3, RASSF2, PIGF, PNMA8B, SRGAP3, AP3B2, KCNMA1, FSTL4, GAD2, ADCYAP1R1, RPS24, OLFML2B, APOA1, SHC3, IL16, SLC1A3, MOGAT2, KLK7, STMND1, GPX3, ATP2B2, COX6A1, NRARP, CADPS, ARMCX4, HMCN2, TMEM100, ENTPD4, CYP4V2, PHACTR3, TOMM22, HPCAL4, TOM1L2, PHYHIP, CKMT2, GNG3, FMO3, MLC1, ATP5F1D, ACHE, PAK1, JPH4, LRP2, VIL1, LLGL2, TH, GRIA1, NUP210, OBSL1, SPOCK2, GRIPAP1, ARG2, FKBP3, DNAJC7, TUBB4A, NXPE4, DNAH17, TMEM50A, COL15A1, PIM2, ANKRD66, GABRA3, KCNIP2, ARHGAP30, PTPN5, DPM2, GALNTL6, VASH1, P3H3, RHBDF1, KCNK9, MBOAT2, RPL35A, LUM, BEX4, SPOCK1, OGT, SPAG17, LMO1, RAPGEF3, DPP6, NRXN3, PSD2, FBLN5, TAGLN3, SMIM8, MPND, SPCS1, CNNM2, MMP7, DEGS1, HACL1, TMEM240, SCARB1, TMEM232, CHMP5, VPS29, ANKS1B, PCDH10, WDFY4, IFT122, NAPA, TSNAXIP1, CYP46A1, AVPR1B, SKIDA1, GRM2, WASF1, ILDR2, FCGRT, FABP7, SUB1, TGDS, TEKT2, TMEM273, NME9, FERMT2, OLFM4, DPT, YIPF4, HES1, ATP1A2, AAK1, CTSE, GPR37L1, CEP112, HSD17B4, MAP3K14, KIFC2, MYCBP, PSMA4, PI4KA, CDHR3, ASB11, PPP1R14C, MAPK8IP2, SCG3, CNTN2, FREM1, BPIFA1, VSTM2L, UPK1B, MTUS1, NEU3, PDZD4, ENOX1, GRIN1, CCN1, PDLIM3, FAM216B, TFG, POSTN, CD3G, SPON2, EBP, BICDL2, ODAD3, SKAP2, ADGRA1, STEAP4, SCGN, CAPS, LEF1, OPRL1, RPL3, HOXB2, GMIP, SYP, SHANK2, RGCC, USP11, OLAH, DNAJB13, FAM234B, HACD1, IGSF1, LRRN1, LRFN5, RPL23, E2F6, LOXL1, OMG, CFAP126, CACNG7, KCND2, DNAH1, DLG4, CCDC78, SRPK1, AVPI1, RAC2, HPX, PSCA, IRF2BP2, CCNO, GAP43, PKHD1L1, ATP5PB, TMEM132C, CAVIN3, CYP2F1, MAPK11, FAM171B, PRKAR1B, SYT9, RTN1, ITIH4, ANKRD65, SEZ6, TMED2, APBB3, FOXJ1, ANP32E, LRRN4, SRGAP2, FCMR, SPRY1, TSPO, DNAAF11, BRSK2, TAC1, ERRFI1, GRM7, ESYT1, CHCHD5, PAQR8, PFKP, EDIL3, MMD2, MGLL, C1QTNF6, KIF1A, RND3, CFAP65, LAMP5, SEZ6L2, MED30, ROMO1, ACKR1, CNTNAP2, PELI2, SLC4A10, S1PR1, MINAR2, LEPR, DNAJC5, SERPINH1, UCHL1, CFAP221, GFRA3, MYCL, TMX4, P3H1, GPR17, CD3E, IRX3, CFAP141, SPMIP6, MT-ATP8, PLVAP, NR1D1, DNAH5, MPPED1, PCDH7, ARF4, ID2, KRT13, DLX1, DYDC2, GNGT2, GRID2IP, MTUS2, CPLX1, SCML4, RAVER2, CPZ, HAPLN4, EIF2S2, MT-ND4, ITIH3, GOLPH3, CLSTN1, ENAH, PREPL, GOLGA7B, SYT5, SRRM2, C16orf89, SHANK1, CHDH, SNAI2, EFCAB6, LY6D, LMNA, GJC2, TUBA4A, IGSF8, BRI3, RPS28, TSPAN13, VIPR1, CETN2, GIMAP7, IDH3A, FAM219A, PDLIM7, MALSU1, RTN4, S100B, ODAD1, SYT11, CST3, PCNX2, DPY30, CAMKV, CPE, KIF21B, MIMS2, LRRC9, ITK, GRIK2, HPCA, FAIM2, ATP5PF, CDH23, MT-CYB, SPATA25, C21orf58, SCRN1, TNPO2, CCDC136, MAPK4, STX1B, AHCY, TSPYL4, FOXF1, SLCO2A1, GFAP, EFR3A, BICDL1, ABHD17A, SLCO1A2, PPP1R36, DYNLT1, SPRY2, PIGM, TENT5C, WNT2B, FOXP4, MYT1L, ATP5MK, MPC2, SCN2B, AGAP2, ELP2, SGCE, FLT1, DNAI7, ELAVL3, CA3, PRKCQ, PDZK1, NEURL2, ELOVL5, BBS9, MPO, EEF1A1, IP6K2, AQP2, TSSC4, LMTK2, SUSD4, CAPSL, XPNPEP2, PMEPA1, MTTP, ALDOB, CFAP69, CADM3, BPIFB4, ARSB, ARHGEF1, FAR2, NCAN, MBP, ELMOD1, HPD, FABP1, LHFPL4, S100A5, SFRP2, LRRTM1, GET4, FOXA2, LRP10, KCNJ10, SUMO2, TMPPE, ECE1, MYO1C, LOX, MED21, UMOD, NANS, LUZP2, EGR2, NPY, CARMIL2, SRRM3, CALB1, PLP1, RASGRP1, SLC4A8, ABAT, THY1, COX7B, MYADM, PDE1B, FBXO6, NALCN, UBE2D2, GABRD, WFDC1, HSPB1, PYGB, PTPRZ1, CLIP4, CH25H, SLC17A7, DDN, SLC22A8, MAGEE1, TTC21A, ARRDC3, ABRAXAS1, MT3, SEMA4G, QPCT, NLGN3, VWA5B1, TXN, CXCR5, TMEM259, DAD1, SNCAIP, AREG, TMEM38A, PACRG, RBIS, H3-3A, JAKMIP3, BRINP2, PHLDA1, PNN, UBASH3B, SYT1, RGS5, GAPDH, ERH, ECM2, CD177, RAD23B, RUNDC3A, WT1, CD5L, ADAM17, SNAI1, WDFY1, TRAF3IP3, BLVRB, CTSF, ADGRL3, PGM5, PIK3CD, ZNF750, EVPL, ANGPTL7, FAM81B, STK32C, CITED2, RASL10B, NID1, SSH1, ADAM23, ALB, STXBP1, VAT1L, ANK3, GABRA5, RBM24, KCNA1, PTGS1, NT5DC2, MPV17L2, VAPB, CTNNA2, CLDN15, FHAD1, VPS37B, SLIRP, L1CAM, PCDHAC2, DYNLRB2, PRRC2B, PIN1, RAP1B, SLC30A3, IRX5, SCGB3A2, CFAP52, LBP, GPR162, JAKMIP2, MRPL57, WDR93, SMARCAD1, TAPT1, FOXN3, PLK5, JAG2, IFI30, TM6SF2, AGR2, CNTN1, PPBP, PCDHGB7, KCNJ9, RAB11A, SYNGR1, ADAMTS1, C7orf57, GPAM, CFAP184, SMAD6, NME5, HLX, MTLN, HEPACAM, NPNT, ELOVL4, SNPH, TEKT5, SBDS, CCN2, RSL24D1, MCF2L, GNAI2, FLYWCH1, FABP5, COG3, SEMA4F, RPS14, MRC2, C1orf115, TMEM86A, BICD2, FNDC5, COL4A5, CHIC2, SH3BP5, RNF182, ACTL6B, TBC1D19, RIMBP2, EML5, CYP2J2, EEF1A2, PCBP3, EFHC1, CDC42EP3, ID1, RAB33A, FMNL1, AP3S1, ASPNAT, EMCN, CACNG5, SOD1, INPP5J, MMP15, SERPINE1, KLK1, AK7, APOB, CA12, RGS2, RPL9, DRP2, TRPM3, DNAH9, FOS, MT-CO2, IVNS1ABP, CYFIP2, PIANP, TMEM160, COL4A1, COX5B, LRRC8A, NOG, TENM2, MAL, PLD5, DLGAP3, SELENOF, MICAL2, DNAH6, TBX21, PRKCH, RAB39B, RRAGD, MOGAT1, ERP29, CXCL13, DCLK1, TMEM130, LPIN1, DOCK10, CSRP3, TIMP4, GPR37, DNAI1, NSG1, GPER1, MAP1LC3A, CIMIP5, SPAG6, RGN, SYPL1, ANKRD1, CDKL4, TTC12, IFT88, CLVS2, TNNT1

Column: mmc2.xlsx-d7_lung_old_vs_young-GSEA_name; mmc3.xls-FILTERED_OLD-INFvsYOUNG-INF_LUN-GSEA_name
Genes (1359): ADAMTSL5, SEZ6, CFAP126, COPE, B3GNT4, RASSF2, DOK4, FMO5, ADORA1, LRRTM1, KCNK2, SPTB, BBS9, NPNT, MAPK8IP3, CNKSR2, CA3, CPLX2, TENM2, ACSL6, SHC3, PLTP, ZG16, MEIS2, FBXL16, ATP1A2, PNPLA3, UCHL1, TSPO, MGRN1, ERP29, MAPK11, AREG, SRGAP3, PFKP, IGFBP3, ARHGEF18, COMMD6, CINP, JPH3, LOXHD1, RIMS3, IFI30, SH3GL2, APOC2, CD44, PGR, NREP, CSPG5, TRAF4, CALY, PAX6, TAFA5, FCMR, YPEL4, SCGB3A2, IFT122, WDR86, WFDC1, TTC9B, IDNK, SCRN1, FLYWCH1, CRLF1, B3GNT2, ITIH3, TMEM100, AHCYL2, GPR162, NOS2, TBXT, SYNGR3, RGS5, PARM1, CHST15, RELN, EEF1A2, RAB33A, IGSF21, TRIM3, MED25, GNAI2, LRFN5, HACL1, HP1BP3, PON1, TIMP4, SPARC, LMO1, CH25H, PPP1R36, SPRY1, EGR1, VWA5B2, ADCYAP1R1, PXDN, CKMT2, PAQR8, MTTP, POLR2L, KIF21B, CFAP43, SLC13A3, CA12, RND3, CFAP57, SPCS3, SLIRP, CDH23, C4BPA, CFI, SOCS3, EPHA1, DNAI3, AGR2, NAP1L5, ENKUR, APLP1, CORO7, PTN, CYP2F1, GPR101, PLK3, ATCAY, TUBA4A, COL11A2, SLC12A1, CITED2, PIGF, CTSG, GOT2, UNC119, UPK3B, OBSL1, COL16A1, GABRG2, UBASH3B, MT-ND5, REC8, NRN1, XPNPEP2, MFNG, CACNG7, RAVER2, TUBA8, SERPINF1, PSCA, CES2, SNAP25, NLGN2, SV2A, SEC61B, HYAL2, SYT9, FCGRT, PIM3, CFAP77, EFR3A, TUBB2A, JADE2, SUSD4, CBLIF, DLX1, PCBP3, P3H4, CAPSL, TRIM9, GNB5, CAPS, CD177, MROH9, NEURL4, RAB39B, FMO2, BAAT, FOXJ1, FOSB, JAKMIP2, ABHD17A, LRRC56, CPNE4, DDN, CACNG3, GTF2A2, TJAP1, ACSBG1, ADAM17, CLIP4, TCAP, SPRY2, MMD2, CFAP61, PGM5, LCK, SPATA25, PNN, RASGRP1, CLIC3, TRIM35, SEC61A2, AVPI1, CCDC39, TSPAN13, TMEM259, KIF5A, EFNB1, ATP1B1, SPCS1, NUP210, HBP1, TMEM130, TSNAXIP1, SCARB1, RAPGEFL1, HLX, HES1, RPL3, MICOS10, DUSP1, CCDC78, DAO, OST4, CNNM1, CLEC3B, PRG2, SRF, WBP1, MFAP4, TEKT2, C4B, ARRDC3, TUBB4A, CHCHD5, STMND1, RGN, YPEL3, TAC1, PSMA4, HSPB1, SNPH, APOA1, FOXA2, NOG, FKBP10, BPIFB1, MYCBP, ARL2BP, SEMA4F, TTC3, EIF2S2, LAMC1, AVPR1B, CD3E, STEAP4, RAPGEF4, DPYSL2, RASAL3, AK8, GRID1, CARMIL2, PCDH7, OGT, ELOVL7, JAKMIP3, ACTL6B, EDIL3, GRID2IP, RAB3A, VASH1, CD2, UQCR11, IGSF8, ATP5F1D, NID1, PRDM4, CHRNB2, UBE2D2, CFAP58, SLC6A11, SLC32A1, AHI1, DNAI1, TXN, DNAH11, MAP2, RERE, FMNL2, NAP1L2, TUBA1A, RAP1GAP2, RGCC, ENO2, PTPDC1, SLC43A2, GRIA2, PLP1, CROCC2, LRRN1, ELOVL4, LRP10, RSL24D1, CADPS, NELL2, TUB, SRPK1, HAP1, PTGS1, PIK3CD, MOG, CD55, MRPL14, EFHC1, BICD2, RRAGD, CTSV, PCP4, SULT4A1, EWSR1, GLDC, CNTN1, AADACL4, DNAAF3, DNAH12, TMEM232, MRC2, PRKAR1B, MYO1C, PTPRZ1, EMC6, SYT11, WDR93, ECHDC1, TMEM132C, MGLL, BICDL2, LRRC36, DPH3, ATOH8, RHBDF1, NR1D1, ATP6V0E2, CLCN2, GIPC1, SPAG8, CNNM2, DNAH5, MINAR2, KIFC2, CNTN2, AQP5, TMEM50A, UBE2N, ST8SIA3, FOXN3, ANKS6, DLG4, ILDR2, CFAP184, KCNMA1, NUDT14, PTGDS, TST, UBE2B, CFAP65, BPIFB4, IER3, RASL10B, CES1, KRT4, ELFN2, SV2B, MAP1LC3A, RIPOR2, MOBP, SLC45A1, ADAMTS1, NDRG4, ETFRF1, HPX, AP3S1, CLDN15, ARPP21, SLC6A13, DCLK1, MAST1, REG1B, COL9A2, FOS, ANKRD66, NXPE4, KLF2, SSH1, DNAH10, HACD1, SNAI1, MBP, CYP2J2, OMG, ANKRD65, TUBB4B, ANGPTL7, PCNX2, NDUFB6, EPHA3, KMT2C, CEP112, NSG1, ELANE, HPCAL4, DPP10, RPL13, RPS28, NRARP, KIRREL3, DNAJC6, DNAJB13, APBB3, STMN3, HOXB2, FKBP3, NANS, DPY30, AGAP2, MRPL57, ANKRD34A, ATP5PF, KCNJ10, MTPN, CELF4, INPP5J, PPIL6, ADAM23, TMEM240, SERPINC1, MT-CO2, UBE2A, EEF1G, ARHGAP30, FBXO41, PAK1, ACHE, KLK7, POU2AF1, IFT88, COL7A1, SLITRK2, ZFP36, FAM171B, LUZP2, SPON2, COL1A2, WTAP, ACSL5, STMN2, TTBK1, FHAD1, AMTN, DYNLT1, TGDS, ALDH3B1, IL16, PIGM, KCNIP2, MRPL53, COL1A1, PUM1, ATP5MK, ALDH1A2, MBOAT2, SYNPR, GRIA1, NME5, ADAMTS10, MPZ, IGFBP5, SLC7A5, TPST2, SERPINE1, STXBP1, FBXO6, MATN2, DYNLT4, EZH1, SVOP, TUFT1, SUMO2, PRRT2, CFAP100, WNT2B, GPAM, IL7R, ADGRA1, DNALI1, PREPL, GALNTL6, SPTLC3, DGKA, TMEM106C, GRAP, B3GALT2, PIN1, MMP15, DNAH6, MFAP2, MYT1L, OLAH, RESP18, TTC12, PDZD4, NOL4, ENAH, SLC4A8, ZMYND10, GPR61, MINK1, FOXP4, CYP4V2, GNAI1, ADIPOQ, KCND2, SLC1A2, DUSP6, ZBTB7B, RIMBP2, ESPN, MT-CYB, SNCB, GOLPH3, PPP1R9B, DIRAS2, ALB, ANXA3, BLVRB, PLCB2, NCAM1, COX6A1, ARF5, SGK1, ZBBX, KCNA2, NCAN, DYNLRB2, MT-ND4L, ANKRD1, DNAH9, MICAL2, CCDC13, CYFIP2, JUNB, E2F6, NCDN, TOMM7, LY6D, RPL11, GALNT6, IQSEC3, VPS29, SBDS, FABP5, GABRD, PHLDA1, LMTK1, ERH, KLF6, KCNAB2, COX7B, SRXN1, CNTNAP2, RTN1, SKAP2, SLC1A3, NSF, PRMT1, FLNB, GALNT16, MCEMP1, HERPUD1, DNAH1, ASB11, LMTK2, EBP, EGLN3, IMPDH1, INF2, CFAP52, HNRNPA2B1, KYAT1, GNG13, DNAAF11, POGLUT2, TNNT1, TBC1D10C, UNC79, TCEAL8, ELAVL2, PEG3, COL4A1, PRKCQ, LOXL1, TMEM64, BICDL1, IGSF1, SPAG17, HAPLN4, ANKRD29, RPL23, PHYHIP, WDFY4, ANKRD34C, GPR17, GPR37L1, SLC6A15, RGS1, LRRN4, DAD1, MYADM, TBC1D9B, LRRC8A, CHDH, ATP5PB, OGDHL, IMPA1, VWA3A, G0S2, LENG8, KCNJ9, DAZAP1, CDC42EP3, GABRA3, TMBIM4, GALNT9, PCSK1N, ACKR1, GNG3, MPC2, ARL6IP1, JPH4, ITIH4, SLC38A3, QARS1, ACE, FGFR1OP2, H3-3A, PRKCH, SHANK2, ENTPD4, RPH3A, TMEM11, LOX, MYCL, SCAMP5, CD3G, MPPED1, GPER1, KIF1A, SCGN, SPOCK2, CIMIP2B, CD68, ELP2, KCNK9, PLXNA3, MTLN, COPS9, LMO3, ETNPPL, TBX21, CACNG5, FMO3, IRX3, AK7, SYP, MGAT3, PPP1R3C, ARHGEF1, SMARCAD1, DNAJC5, ZFP36L1, CD27, BMERB1, DLK1, STX1B, PKHD1L1, PDE7A, ATP2C2, CASKIN1, TRAF3IP3, CLIP3, SLC6A7, ACAP1, IKBKE, DCAF6, STAC2, CELF3, TMX4, SELENOF, NAPA, SCN2B, CADM2, DISP2, HYAL1, MALSU1, ARSB, ALDH1A1, ODAD1, ACADL, PPP1R14C, CDK5R1, BRI3, HEPACAM, ATP2B2, SALL1, USP11, SLCO2A1, SEPTIN6, GOT1, LRP11, HMCN2, ZNF804A, PALM, COL4A5, RAP1B, LEPR, GEMIN7, FNDC5, CFAP221, CLSTN3, TSPYL4, MAL, CST3, ALDOB, TTC21A, DNASE2, PLAAT1, DLGAP1, FABP7, MPND, PACRG, FAR2, MT-ND4, RMDN2, NPPA, MPO, CAMKV, TNPO2, ARMCX4, DRC3, COL15A1, MC5R, MED21, NALCN, TEKT4, ELOVL5, PLA2G4E, MT-CO1, TAGLN3, HERPUD2, SRRM2, DNAI7, GABBR1, RNF182, AKR1B1, ESYT1, PLK5, LPIN1, TTR, STK32C, TOMM22, SNCG, DNAJC7, NCR1, DUSP26, TRPM3, TSSC4, PET100, RBM24, RHOT1, INTS5, EEF1A1, APBA2, MT3, LIME1, WDFY1, SRGAP2, P3H3, TBX18, BTG2, SLC6A1, MRPL52, SRRM3, AHCY, RBIS, ADGRB3, CCDC92B, PDLIM3, SLC30A3, ECE1, LBP, WT1, SPI1, TAPT1, MT-ND1, COX5B, SH3BP5, CCDC74A, CFAP44, ADARB1, CFAP263, MAPK1, ASPH, CCDC136, DCXR, SCG3, CPNE7, S100A5, TMEM243, CLDN23, METRNL, CFAP206, RAD23B, L1CAM, PNMA8B, LGALS3, SMIM1, EPHB4, SHMT2, GNGT2, PAK5, MCF2L, DACT1, TRANK1, MAPK4, SPATA17, ENO1, GAPDH, LRFN4, TENT5C, WASF1, FKBP5, LTBP3, CEND1, FIS1, POMP, GPRC5B, PSD2, MAGEE1, RAB37, NLGN3, FGD3, NDUFA3, VSTM2L, UBE2QL1, TFG, IP6K2, EGR2, GDF10, EFCAB6, GAD1, RPL9, SMCO4, APOB, BST1, SKIDA1, PAQR6, HAPLN2, ZNF750, LAMP5, IL21R, SPOCK1, GJB2, DNAH3, ELMOD1, RAB2A, RHOBTB2, TMEM35A, CFAP70, SUGCT, SEZ6L2, CD209, SPTAN1, TMPPE, DNAAF6, SYT1, PELO, JAG2, ROMO1, RNF125, B3GAT1, FZD3, PRSS8, S100B, GRIA3, NRIP3, LRP2, CCK, DLGAP3, EML5, MTUS2, EVPL, TAF15, TMEM273, ERMN, RAC2, HYDIN, PHACTR3, EMC1, CCR7, TLE5, KCNH1, SLC39A4, CDHR5, RUNDC3A, GDF15, ATP7B, MAP1A, MAPK15, DRC7, ABAT, ADGB, GPR37, GPX3, TMEM86A, MYB, SYT12, SNTG2, CLTB, WNT2, NOSTRIN, ELAPOR2, GAP43, CPZ, CAMLG, PCDH10, TMEM191C, BCKDHA, SLC22A8, BAP1, AKAP14, SALL3, RPS14, AMPD3, CYP46A1, BRSK2, PMEPA1, AP3B2, YIPF4, MPV17L2, SCML4, DOCK3, LEF1, MT2A, TSPYL2, LRRC9, CFAP251, GADD45A, GRIK4, CRLF3, SERPINA3, COQ7, DRC11, ID1, DOCK10, CACNG4, CTSE, CYP4F2, COL3A1, CRMP1, SAT1, PCDHGB7, CXCL17, ACTC1, GRM7, GSTA4, ARPP19, FBP1, MAP3K19, RGS7, FSTL1, VAT1L, C1QTNF6, ZAP70, DEGS1, SNAP91, SNCAIP, MICALL1, PLVAP, SYNGR2, MRPL9, CHGB, MIMS2, NRXN3, COG3, CDHR3, TEK, FREM1, TOM1L2, GPX1, FAM162B, IRF2BP2, TMEM229A, SMIM8, TRIB1, VAMP1, RPS24, ELAVL4, SCG2, LLGL2, ARF4, GLYAT, FGF11, CFAP161, DYRK1B, MT-ND2, COL27A1, SLC17A7, PPBP, ITK, PRRC2B, NEU3, DYDC2, FADS6, CETN2, CNTNAP4, ADGRL3, CXCR5, SLCO1A2, DNAH17, OPRL1, SH3BGR, CTNNA2, SMIM24, TEKT5, GRM2, ID2, ARHGAP45, PDZK1, HNRNPA3, KRT13, GRIK2, BEX4, PLS3, ISLR, TM6SF2, UMOD, MT-ATP6, GAD2, NTSR2, MMP2, IPCEF1, FERMT2, SLC4A4, GOLGA4, TBC1D19, VIT, NFKBIA, CDC42, ASPNAT, VAPB, C1QTNF2, PPP2R2C, KCNA1, BCAN, ACTA1, SLC4A10, PPIC, POLR1H, LMNA, JUN, RSPH4A, SUB1, CHIC2, GLRX5, NPHP3, LUM, CTSF, MED30, ELN, AQP2, SYPL1, MUCL3, EMID1, DRD2, TTYH1, PIM2, LRRC23, SPAG6, ENOX1, IVNS1ABP, SYT5, PDLIM7, MNS1, RTF1, FSTL4, ARG2, IGFBP6, CLSTN1, FAIM2, OLFM1, GPX4, FAM81B, CAMTA1, ELAVL3, ZNF483, HPD, RPL35A, FAM216B, BCO2, PPFIA2, SNAI2, PI4KA, GABRA5, RTN4, EMCN, SGCE, MIGA1, CAMK2B, CUX2, PELI2, GRIN1, KCNC1, NRSN2, PPDPF, TTLL3, WHRN, RAB11B, MLC1, CNR1, CA11, SCRT1, GOLGA7B, PSAT1, NOTUM, CPNE9, RPLP0, GRM3, FBLN5, SOX8, RNF157, MXD3, GPIHBP1, PTPN5, PNISR, SFRP2, P2RY2, RGS22, PLOD1, PRKCG, ZFYVE28, TSPAN32, WTIP, ODAD3, OLFM4, FAM219A, CCN1, REG4, FAM131B, ADGRE5, PZP, SLITRK4, CHMP5, RET, POSTN, SLC51B, THY1, AKR1D1, CADM3, CXCL13, EFHD1, CD4, SYNGR1, ANP32E, SOD1, MIF4GD, LTO1, CFAP69, AGTR1, BRINP2, VWA5B1, PPP6R2, QPCT, NR4A1, ELAPOR1, MMP7, ARMC3, EEF1D, MUC20, UPK1B, SERPINH1, GRIPAP1, SFTA2, KLK1, APC2, S1PR1, TH, FAM163B, CIMAP3, CCN2, NT5DC2, FOXF1, SYN2, ALAS1, EPB41, EPCAM, SNU13, PPP1R15A, PI16, SEMA4G, CD5L, SRCIN1, PIANP, POLR2K, TGFB3, CCDC180, MGAT4B, MOGAT2, PARD3B, GFRA3, CRB2, CAVIN3, MED11, CRHR1, DPT, PYGB, SAP18, PDE1B, TBX2, MAPK8IP2, ABRAXAS1, TPRG1L, GCNT4, PDE4DIP, LRRC55, GIMAP4, ZBTB4, CCL11, CALB1, HK3, DPP6, BAIAP2L1, LCT, DBN1, SERPIND1, PLPPR4, ANKS1B, GFAP, IDH3A, TSPAN1, SLITRK1, KCNJ16, PLD5, FLT1, STPG1, ALDOC, TMED2, OLFML2B, CTNND2, MYBBP1A, GPM6A, NDUFA2, SEC13, POR, LDB2, CCNO, MT-CO3, TSPAN6, MTUS1, GMIP, CPNE6, PFN1, SUSD6, CD3D, ERRFI1, APOLD1, ACTR3B, NME9, ANK3, TLE2, PACSIN1, TIMM17B, MT-ND3, RHOB, DYNC1I1, DNAI2, SLC6A17, NPY, PHF24, SYN1, MARF1, STOML3, MT-ATP8, NEURL2, ADGRB1, PCDHAC2, ECM2, CPLX1, TMEM160, ALPL, VPS37B, BPIFA1, HPCA, NDUFA7, CDKL4, DRP2, ACOD1, SPTBN2, MOGAT1, CTRB1, MYT1, VIPR1, SYNE1, GLRB, CSRP3, TMEM38A, AMIGO1, CD7, SIK1, CLVS2, CBLL1, RACK1, RAB11A, SERPINI1, APOA4, ECT2L, HSD17B4, GJC2, URM1, GET4, LHFPL4, LONRF2, FAM234B, GIMAP7, TLCD3B, IRX5, SMARCA4, PSPH, NDUFC1, FABP1, P3H1, SPOCK3, SPHKAP, HLA-DOA, RAPGEF3, FMNL1, DPM2, APOA2, GNAS, SMAD6, NDUFS6, PTP4A3, AAK1, CCDC81, PDGFRA, MAP3K14, RGS2, VIL1, FCGBP, RPS3A, SHANK1, CPE

Column: mmc5.xls-FILTERED_OLD-INFvsYOUNG-INF_LUN-hsapiens_homolog_ensembl_gene
Caption: Differentially expressed genes between young and older at 3 dpi, related to Figure 1, **Table S4. Differentially expressed genes between young and older at 5 dpi, related to Figure 1**  Table S4. Differentially expressed genes between young and older at 5 dpi, related to Figure 1
Genes (718): ITGAL, PDCD6, PRRC2A, PLTP, VEGFA, PCBP2, CEBPD, SORL1, TES, MEGF8, ALDH16A1, MFSD12, F13A1, SRRM2, SCARF2, SPTLC2, LENG8, AOPEP, LIX1L, DGCR2, RNF145, FAM149A, FMO1, PPP2R5C, ANKRD37, GIGYF1, RPL28, NPR1, CIBAR1, THY1, CETN3, C1orf116, NGLY1, RASGRP3, CALM1, PSMD14, VARS1, UPK1B, SEMA3G, TMEM214, GPM6A, ALDH1A2, AQP5, SPPL3, SPINT2, NEO1, PAIP1, DR1, OSBPL8, PITPNA, SLC6A9, UBE2L5, RPN1, ADAM15, FAM171A1, TMEM94, AGER, MAFB, SFR1, TMEM259, SLC16A11, CLOCK, CCR5, SLC12A7, ANXA1, GPC1, LAMB2, RHBDF2, GAS6, GANAB, SERINC2, DDOST, PRKCSH, PCNP, SYNPO, NDE1, NCOA4, FDXR, TSC22D2, SKA2, ITGA2B, TRIQK, SLC12A4, TBL2, OCIAD2, ANXA5, PLVAP, SLC16A3, DEDD2, PLXND1, THUMPD3, ANXA6, SKAP2, MSLN, OPTN, YWHAE, GPRC5A, ALDH1A3, ATP13A1, VRK3, MYO5A, ICAM1, ITGB7, GSTM1, NAMPT, MAST3, PELI1, PRR15, SRSF10, H3-3A, SNX5, THBS3, ACVRL1, CLDN7, LMO2, HNRNPA2B1, PIGS, CCDC50, CXCR2, CLDN18, HERC6, UBA7, SYTL1, PALLD, HACD3, SUN1, VSIG2, DTX4, CRISPLD2, PTEN, CKLF, PHOSPHO1, VAMP3, MUL1, GNAS, RACK1, MGST3, HMOX1, ENDOD1, SEC14L3, FGD3, METTL9, TXN, TAP1, PFDN4, ZNF385D, SLAMF8, DIAPH3, NECTIN2, MSN, PTGIS, CA2, LYSMD4, RARRES1, RFTN1, RETREG2, CAPZA1, CLDN3, PIGR, MEGF6, POR, MORF4L1, FGG, GBP2, TIAM1, GYG1, NRN1, SEMA3A, CES1, ABHD17A, BCAM, PSAP, CNN3, ENTPD3, TUBA1A, RARRES2, PXK, RAB5C, MBD6, ANO1, GBP3, FYB1, FURIN, LRCH4, KRTCAP3, CAPN3, ANP32E, CSF1, VWF, VWA7, DDX46, NAGLU, FADS3, SKIC2, SERPINB9, PCDH1, CCDC148, CLBA1, DGAT1, F11R, CFD, GNAI3, SPTLC1, TRAPPC6B, SEC22C, SLC9A8, PSCA, ABCA2, HDAC7, TNXB, HYAL2, PTBP3, PPT1, NDUFAF1, VIM, DYNLT3, TIMP3, HMGCS2, KDF1, SLC44A2, NUMA1, PDGFA, GAA, CLIC3, TMEM109, CETP, PADI4, ARHGAP45, DPT, DDR1, SCNN1G, LRRC23, NREP, KMT2B, STAT1, SELPLG, HACL2, AP1S2, LRP10, SFTPC, SERBP1, SLC39A13, MMP9, HYOU1, AP2B1, RARS1, PLBD1, AMIGO2, CAPZB, ELANE, MBOAT7, AP5B1, NLGN2, ATG3, IRF3, HELZ2, ABI1, GDF15, CCN1, TNFRSF1B, NEK6, MEMO1, TSPAN1, IFIT3, TMX2, PITPNM2, NRBP2, YIPF3, TEP1, TCIRG1, SLC4A3, TOP1, MAP3K10, RSU1, SAP25, GATM, RNF128, LAMB3, CCNG1, KIAA2013, HNRNPA1, KCNK3, EPB41L2, ACTR3, VDAC2, PNPLA6, NCLN, SCNN1B, AKAP7, TMEM132A, MUC1, TCN2, PSMD1, FAIM, ABCC5, MBP, RAP1B, CD163, CALM2, LRG1, IFI44, ZCWPW1, VPS26A, AP3S1, CRELD1, FAM193B, BSG, JPT2, KLF2, PEA15, CLU, IRX1, NMI, DCHS1, SEMA7A, DNAJB6, TRIM46, PEAR1, MOGS, PRSS36, SZT2, GGT7, SNAP29, LCP1, PARP9, KLHL17, FKBP5, TMBIM1, PPP1R16A, UCHL3, ADA, RING1, JUND, SEMA3B, GLB1, PKHD1L1, IRX3, AMOTL2, LLGL2, CORO1A, SEC61A1, NAPSA, SEC14L4, MBD2, S100A6, TP53INP2, SH3BGRL, SYNCRIP, MIDN, EPS8L2, ALAS2, EIF4EBP2, SLC38A10, SLC27A1, ADGRE5, WTIP, SEMA4G, FBLN2, PON3, ROBO4, EXOSC9, SLC22A17, CYP2E1, IL17RE, WDR3, ACTR2, FGFR3, FOXO3, EFEMP1, SMPD1, HLTF, TMEM86B, SLC7A8, DAB2, RAB27B, ZNF219, SPTSSA, STAB1, NEURL2, SLC39A7, WASHC3, SLC2A1, SOCS3, RHBDF1, SEC24D, ATRX, EPSTI1, NAB1, RXRB, CFP, SLC39A4, SQLE, IGSF8, PROK2, PNO1, PSMD10, ADAMTSL2, ZNF703, CTSF, BRCC3, ESYT1, LAP3, RNF123, EIF3E, RAD23B, DQX1, SFTPB, USP25, GRAP2, DKK3, FHL1, ANKS1A, TNRC6C, SLC75A1, REEP5, NAA80, CCN2, HBEGF, LIMK2, CRACR2B, ABTB1, OAS1, DHCR24, MSR1, DAG1, AEBP1, DVL1, NUCB1, MISP3, SCARB1, ZEB2, MYH14, CST6, WFS1, B4GALT1, IP6K1, BZW1, TACSTD2, TCF4, EIF1AX, LCN2, ADCY7, CD151, SPINT1, ANGPTL4, SLC27A4, COL8A2, DAPK3, RAB8B, SLC34A2, CHMP5, OLFML2A, AP2M1, PHF11, ZCCHC17, PTGS1, SNX24, TPT1, CLTC, TIMP2, ERBB2, CERS2, MX1, SCD, APOOL, ACKR3, IRF2, MFGE8, PCNX3, HSPG2, CAMP, PARP12, SUCO, PRCP, VASN, MFAP3L, MCUB, PGLYRP1, IQGAP2, LSR, GPT, IFIT2, LFNG, CASP6, CCND1, RBM33, TM4SF1, LTB, TMEM208, SULF2, DERL1, ATP2A1, CHPF2, RALA, PGC, EGLN2, ITGA3, PODN, RUSC2, FCRLA, SCGB3A1, IL18, IGF1, RSRP1, SLC39A8, DEGS1, NPC2, NOTCH2, ACE, LBR, SHISA4, LDLR, TMEM184A, SP100, TOM1, TMEM63B, CDIPT, GABARAP, SPG7, CCDC190, CLDN5, ITPRIP, P4HB, RASGEF1A, LGI3, SPNS1, SLC4A2, PRKCZ, PSMD12, THOC7, FTH1, SLC25A5, UPK3B, POMP, POLG, AIDA, TUFT1, PAQR7, IL17RA, ABHD16A, TASL, MAP3K6, CD82, CACYBP, TMEM263, LIMD2, MARVELD1, LTF, RGL1, PKP2, PPP1R37, NKX2-1, SLC26A9, MYRF, KRT19, TMC4, TMEM98, KNG1, CYBC1, TPCN1, TMEM125, DHRS3, CRABP1, LAMA5, REG1B, FGD4, TINAGL1, ABCA5, NFE2, LUM, SFTPD, OS9, FZD5, JUNB, GALM, RNF138, DDX60, AGAP3, PIK3AP1, SMG5, HNRNPH3, PSEN2, LCP2, RPS27L, MRC2, NPTN, RWDD4, ABCA7, ATG2A, PIM3, FOSL2, MRPL42, RSPO1, RPN2, COL1A1, LRRN4, ATP6V0A1, C16orf89, ORAI2, NIPSNAP3A, PFN1, SEMA3F, SCAMP4, PLXNB2, EEF1A1, SDC4, UHMK1, JAG1, LSM14A, RIN3, ENAH, MMP15, KANK3, SNX2, SNX3, CBLIF, PHETA1, NEDD4, AGPAT2, RIPK4, CNRIP1, PLA2G4A, ATP1B1, AGT, GBP5, CCDC167, HHIP, SNRNP70, TSPAN8, MCAM, CLEC14A, SCGB3A2, NBEAL2, CLEC4A, ZDHHC9, RPL4, EPHB4, PTPRU, SLC20A1, ARSA, CD177, PROCR, PCDHGC5, CXADR, SARAF, RAB1A, KLC3, GALNT18, MTMR2, TRIP6, PGBDF, S100A9, DNMT3A, ITGB4, GABBR1, MLYCD, CSPG4, EDEM2, CLN6, CREB1, PLEC, ADGRG1, VPS35, DUSP23, PLBD2, EFNA1, EGFL7, S100A8, SREBF1, CYP4B1, APMAP, JAK1, CLEC1B, LMF2, SIDT2, ABCB8, SLC4A11, KCND1, EXOC5, HTRA1, ANKRD24, P4HTM, CREB3, NFE2L2, TSSC4, RUFY4, SDC1, BPIFA1, CD84, CLEC4E, PHF1, TSG101, TPD52L2, GIMAP4, ARHGEF16, PIEZO1, RASSF7, RFTN2, NID1, SERP1, PLEKHB1, GNG2, CDC42, FOXJ1, LIMS2, SLC22A23, ARL2BP, H2AJ, RASGRP2, TECR, GNG10, THSD1, MARCKSL1, IQSEC1, ARPP19, CLK4, UBE2D2, PIGT
